Source: Rummagene, which extracts columns of genes from supplementary tables. Genes are given as human symbols even where the study used another organism, and not in the table's order.

Genes (7): FAM174B GAPDH MAD1L1 SCARB1 SEMA6A SLC45A2 TBC1D16
Column: 41388_2018_531_MOESM6_ESM.docx-0-MFSD12
Caption: PrimeScript RT Reagent Kit (TaKaRa, Japan). The qRT-PCR primers are shown in Supplementary Table **S2**  Supplementary Table S2

Paper: PMC6462865
